Paper: PMC4699313
Gene lists read by software from the paper's tables and supplementary files (Rummagene). Names were converted to human gene symbols, whatever the organism studied; row order is not kept.

Column: v1.xml-Table_1-Gene_Symbol
Genes (30): NLGN3 APEX1 CRHR2 UBA1 GRIA2 PCNA UCN CRHR1 SLC6A4 GRM1 RAD23A UBE2D3 HSP90B1 APP SNCA HSPB1 LIG4 GTF2H5 NCAM1 GRIN2A HSPD1 SNAP25 TPH2 ADAM10 MAPT KIF5B FEV DCTN4 UBE3A PSEN1

Column: v1.xml-Table_2-Unnamed_0
Genes (24): LIG4 SLC6A4 UCN HSPD1 NLGN3 APP UBE3A TPH2 MAPT GRIA2 DCTN4 FEV CRHR1 NCAM1 GTF2H5 SNAP25 PSEN1 NTHL1 UBE2D3 GRIN2A GRM1 ADAM10 APEX1 NTRK2
